Source: Rummagene, which extracts columns of genes from supplementary tables. Genes are given as human symbols even where the study used another organism, and not in the table's order.

Genes (16): MSH2, PTEN, TP53, ITGB1BP1, MKI67, SCN2B, CDKN2A, GIGYF2, BCL10, ATM, TGFBR2, TCF21, BRCA1, LRRC20, CCN1, RB1
Column: v1.xml-Table_4-Genesnearby

Paper: PMC2745834
